Paper: PMC4154395
Source: Rummagene, which extracts columns of genes from supplementary tables. Genes are given as human symbols even where the study used another organism, and not in the table's order.

Column: fped-02-00094.nxml--Gene
Caption: contactins and contactin-associated protein-like 2, or CNTNAP2; (7–9), synaptic scaffold proteins [PROSAP/SHANK gene family; (**1**]  Synaptic genes associated with ASDSYN1SYN2RIMS3CACNA1ECACNB2SCN1ASCN2ASCN3AKCNMA1KCNMB4KCNQ3KCNQ5KCND2NRXN1NLGN3NLGN4XCNTNAP2CDH5CDH8CDH9CDH10CDH11CDH13CDH15PCDHB4PCDH10PCDH19CNTN4CNTN5CNTN6IL1RAPL1SHANK1SHANK2SHANK3SYNGAP1GABRG3
Genes (36): CACNA1E CACNB2 CDH10 CDH11 CDH13 CDH15 CDH5 CDH8 CDH9 CNTN4 CNTN5 CNTN6 CNTNAP2 GABRG3 IL1RAPL1 KCND2 KCNMA1 KCNMB4 KCNQ3 KCNQ5 NLGN3 NLGN4X NRXN1 PCDH10 PCDH19 PCDHB4 RIMS3 SCN1A SCN2A SCN3A SHANK1 SHANK2 SHANK3 SYN1 SYN2 SYNGAP1
